Gene lists read by software from the paper's tables and supplementary files (Rummagene). Names were converted to human gene symbols, whatever the organism studied; row order is not kept.

Genes (1859): NR1I3 TESC TNFRSF18 OXGR1 PTPRN CCN1 DNAAF6 PAK3 EN2 NMUR2 ACSBG1 SCNN1G NTNG2 LGI3 SNAP91 LHCGR TEKT3 RIMS4 SH3GL2 STS SPRY1 SLC4A11 SLC25A53 PAQR8 ASPN ASB11 DYSF GCNT3 SERPINA7 STEAP4 PADI3 ADH1C CNBD2 CCNF KLHDC7A ADAP1 GLYATL3 KCNK10 PADI6 TLL2 SSTR3 DES TUBA8 DZIP1L RIN1 NPAS3 RNF148 EXTL1 SDCBP2 LCN2 CARTPT UCHL1 RIMKLA ITPRID1 MYCN OGDHL FAM216B CRACR2B CFAP65 GALNT14 SORCS3 SGK1 HRCT1 MT3 EPPK1 KCNJ4 LBP TREML2 SMC1B VAV3 MYT1 PAQR9 HK2 TRIML2 ADGRF1 POU4F3 KLK5 CPS1 SERPINE2 CALB2 TNFRSF9 CNGA3 DNALI1 LRIT1 BMP8B BDKRB2 MSH4 LRRIQ3 F13B RNF182 HMGCS2 UPK3A MYO15B CCDC110 ERCC6L ZYG11A MYH11 CTXN1 LUM ADARB2 ADAMTS14 PLA2G4F ASB2 KCNF1 PWWP2B SLC24A4 CIMIP2B CPNE4 BEST3 LRRC46 C5 SLC16A11 SLC7A11 CITED4 KCNK4 PLA2G2E GSC2 MC3R TM4SF1 CCT6B GRXCR2 WNT3 NME9 KRT80 SALL3 LGALS3 CDC20B ISG20 TTC34 KIF14 DMRT3 KCNJ16 ALDH1A1 XDH F2RL2 SNX7 SPA17 CFAP69 CCDC181 PLB1 IHH INKA2 B3GALT5 TAS2R16 WNT9B DNAH10 BFSP2 GJA4 BDKRB1 BTG2 ATF3 ALPL LRRC27 ENC1 STK31 GDPD2 FUT9 ZFAND4 TMEM210 ARHGEF16 FMR1NB ISL1 FGFBP1 ZNF883 MREG RASGEF1A RHOV POSTN VSNL1 SYN3 KCNA1 SPATA31F3 GUCY1A1 SPTB STPG1 MYO7B UNCX PLEKHS1 TOMM34 CCR3 GNRH2 FAM47E TMEM72 TRIM29 FMO1 ANGPTL1 HMCN2 COA7 M1AP PRDM7 CFAP263 ABCC6 FOXL2 SLC5A3 ARK2C POLE MME RNF186 UPK3BL2 LEKR1 B2M CD3G TCERG1L AMBP EPHX4 PRR32 PLIN5 SOX17 CAPS SH2D5 DPF3 SPAG17 CNGA1 HAAO MMRN2 KIF9 NKX6-2 EPHA8 HTR2B CYP21A2 HSD17B1 GGT1 PERP SLIT2 GJA10 ZAR1L KCNH6 SENP5 SH2D1A HTR1E ENPP4 ANKRD31 PSMA8 ADGB NFKBIZ GRIN2C SPATS1 HYDIN WDR93 SLC10A4 FABP3 FOXN1 IGFN1 APCS PAX4 LTC4S HELZ2 PRKCQ MUC1 PNPLA4 CTBS PSMC3IP UMODL1 DENND11 SPATA19 KCNQ1 ROPN1L RGS8 UGT1A6 MIXL1 SGCA HOXC10 CNN1 RHBDL3 STAG3 TSPAN8 CLDN4 DPPA3 CLXN SLC29A2 FBXO40 TIPE1 SLC30A10 IGF2BP3 ZP3 GFI1B CTRB2 GAL3ST1 AQP7 AZU1 KCNN3 AK1 NNAT GDF10 TKTL1 ODF4 COLQ PLXNC1 BSX LARGE1 KCNH7 ASPA MFAP3L VSTM2A TMC1 ESRP1 TRPM3 ADRB3 FXYD3 TPPP3 HOXA6 SSTR2 FOXR1 UNG LMOD3 SPATC1L BRDT WDR38 ACSM3 SPHKAP CIT ALPK2 PROP1 MGAT4D SLC18A2 DRC3 MDGA1 EPHA2 G6PC1 PHACTR3 PTPN5 KLHL4 RTP3 GPX2 DSCC1 STK26 FAM229A ADGRG5 CYP11A1 SLC24A2 CDKL3 ADAMTS19 PTPRT AMELX ADAD1 PRLR OTP ZMYND12 PADI4 SPATA6 PAX7 CCDC85C IP6K3 PPP1R42 FANCD2OS KIAA2012 VGLL2 TDRD12 PLA2G15 WFDC2 ODAD1 PLA2G1B HOXA2 TASOR2 TOX2 ATP2B2 MGARP SLC4A1 ZBTB22 AGR2 SERPINC1 ZAR1 SLC12A5 RHOJ RAD51 TMEM174 ARHGAP22 KIF22 STRADB JPH2 CCDC190 AMIGO2 CDH13 RCAN2 ZMYND10 PCCB FSIP2 NLRP9 AAAS DOCK3 CABP5 RGS22 STAP2 RBFOX1 MEIS1 COL2A1 SPOCK3 MAP3K19 MID1IP1 MCM10 DNAH1 FSD2 DYDC1 GRB7 SH3TC2 DPYS MYBL2 PCP4 TLE2 GDF3 FLRT1 HBB CDCP2 RABL2B CCNB3 NPAS1 NRCAM KIF5C SLC1A3 ARHGDIG SLC6A15 IL17REL NEURL1 CADPS2 FOXG1 CCDC33 CCKBR TDRKH TICRR TMEM164 RPH3A SPATA18 CCDC175 AVPR1A FADS6 ABCB5 WEE2 ITIH3 MYT1L ABCC11 TPH2 ANKRD9 AIPL1 OVCH2 GRAMD1B PRKAR2B GCNT7 LIPG KERA TLCD4 CBY2 HP UBE3D ELN PRR15 TMC4 HTR1B SLC25A15 TFF3 CXCL16 HOXB2 MPZ MED23 LRRC18 FOXA2 CRELD1 BECN2 DNAI4 LHX4 GOLT1A NEK10 CEACAM1 ST3GAL4 GREB1L TRPM6 NCAPH NCF2 DNAI2 GLT6D1 SGIP1 CELA1 ASIC3 SPTSSB SOX7 CFAP47 DRC12 CCDC89 HSPB3 CDX2 KCNQ3 OOEP NEK11 SLC26A8 PRR18 BMP6 TSPAN1 ALDH3B1 NFAM1 CFAP161 TTLL9 NUP62CL ZNF215 LAMA1 GABRG1 TP73 LKAAEAR1 SP9 NR6A1 PAH CCDC17 TEX19 GPR37L1 TMCC3 PRKCA SDC1 STOX2 SOX6 GJB7 RAB19 SRL RSPH9 SYBU NECTIN4 LRBA HOXA5 CFAP210 EFCAB12 STUM DMRT2 SOX18 CKMT1A NOX5 DCDC2B SLC27A2 CLCA4 WIF1 SLC6A7 TGFA CRYGN ZNF132 SIGLEC1 CDKL2 DUSP29 CDC42EP3 MPPED2 MT4 SPINT1 CDK5R2 SLC1A2 DRD2 TIGD4 SLC6A8 PSME1 SLC46A2 GPX3 INHBB TREX2 IL1A FOXL1 OTOGL DPT TRPV5 NCKAP1L MEIS2 SORL1 ADGRG1 PPP2R2C WDR72 LCA5 DNAH5 DND1 TESMIN PRR36 ANO9 PC TMEM178B FBXO15 TG SLC22A2 GCLC CLDN1 CCN4 NANOS1 SEC14L2 FERMT1 SMCO3 CLGN APOBEC1 S100Z SLC26A5 LRRC3B GATA5 AK7 DRC5 RAB36 CCDC74B BLK DNASE1L3 FAM181A TDRD9 PMP2 PRSS35 VAX1 GPR135 DDX25 CFAP144 LBX1 CYP17A1 YBX2 DRC9 TIGIT MOS PLIN1 PMFBP1 APOC3 SYCP1 GABRP ITGBL1 OAZ3 SAMD15 DISP3 SLC23A1 ZIC1 CKB MYMK ANXA8 BMX CRHR1 TSPAN17 TMEM132D ST14 MATN1 BARHL2 HOXD1 TPM2 CEP295NL SEMA3F ENO4 ID4 F7 ANXA1 ABCA4 PLEKHD1 RNF212B UPB1 NEXN CCDC172 PDK4 UBXN11 LRRC51 MAP7D2 LINGO3 ZBTB7C SACK1H ABCB11 FAM81B SEZ6 NT5E TJP3 ART4 HHATL LRRC71 AK9 ASNS FBP2 PNLDC1 KLRG2 CCDC185 MUC4 HRG WDR5B ADCYAP1R1 CCR7 GPR32 RNF212 SYCP2L FOS EFCAB6 CSRNP3 LEPR FREM3 CYP26A1 NLRP2 SHISA9 CRP CFAP99 PDZK1IP1 TSNAXIP1 PET117 GEM RFX2 TBXAS1 CFAP45 SPACA9 CD164L2 ITGA7 FZD5 GTSF1 MAP3K7CL RHEBL1 ARG1 NKX2-8 TTC24 TDRD10 APOA2 SPOCK2 RBM46 GAS6 HS3ST4 NHERF1 BCL2L14 GJB1 TMIGD3 ZSWIM2 CPB1 FRMPD2 TNNC1 ZIM2 LEFTY2 CBLC SCRG1 WDR3 SYTL5 NIPAL1 SAP25 ACP5 MAJIN DNAH12 ADGRG6 TMEM229A VWA2 FMO2 HOXA10 MPV17L CHST11 ARMC12 AMZ1 CAPSL KRT39 CDH22 FAAH INHA LRRIQ1 PRODH2 NCAM2 SERPINA1 MTMR3 ITGAD ZMYND15 TMPRSS3 HOXD13 RUNDC3A KRT32 PTCHD1 HPN NR5A1 RTP1 NR1H4 TMEM88 ZIC5 KCNQ4 AGTR2 MLPH CFAP54 CCDC40 ADCYAP1 TDRD1 GDPD5 AGXT DYDC2 HOMER2 STEAP1 GABBR2 SLC2A2 RP1 TTR LRRC43 SLC15A2 PTK2B CFAP74 NLRP8 KLHL40 FKBP6 GPT2 GMNC GCNA KCNA4 OFD1 RECQL4 GJB3 FOXJ1 PTGER4 LRRC56 FSIP1 GPR19 AKR1C8 PPIL6 ZSWIM3 HES7 SFRP4 DNAAF19 KRT19 SLC13A1 RAD54B GIPC2 EXD1 PHYHIP SCN11A EEF1A2 TMEM233 LRRC10B PYGM ANKRD66 HSPB7 ANKMY1 CCDC146 DRC2 FSD1 KRT6A TNFSF4 ELFN2 LGR5 CYP7A1 ITIH2 VSTM5 CATSPERB ZWINT SYNC LRP2 CAPS2 CFAP53 WDR49 GJB5 KHDRBS2 IL22RA1 SHISAL2A PSD2 SERPINI2 ELAVL3 FOXD1 PCBP3 SLC17A1 PLA2G3 MLC1 ENPP2 TM4SF4 TNFRSF11B TMEM235 CNTN4 SYNM CROCC2 SV2B GSG1L LY75 ASPHD2 EIF4E1B LHB GALNT6 DEFB115 MGAT4C CFAP100 MRO TRPC5 LTBP2 CFAP126 GJB4 KLLN XKR9 ODAD2 FAM81A GK2 TMEM108 EPS8L2 ITIH1 ASPNAT NHSL1 E2F7 SMS PPARG SCN4A FHDC1 GNMT NHSL2 SUCNR1 ZSWIM5 PRR15L CPXM2 CLDN3 CRISPLD1 FANCB MAN2B2 GTSE1 NCMAP CATSPER1 KLHL25 PTPN20 VIT FDXR CFAP46 B3GNT5 MYLK3 APBA1 SPATA17 DCHS2 DLL3 SELPLG NCBP2 SOD3 PLEKHG4 KCTD14 SFTA2 MAK FHAD1 ILDR1 FOXA1 CDK5R1 FBXO41 INSYN2A PRR29 ELAVL2 IQUB MYOM2 PKD2L1 ANKRD65 GAD1 RSPO2 ATP12A HCAR2 TFAP2E GCG FLVCR2 CPEB1 SARDH HOXA11 DYNLT2 ACE CASR NUDT4 HS3ST5 FAM3D PRDM13 ABCC2 CFAP157 ZBTB32 ST8SIA6 NWD2 EPOR LRRC34 HNF4A SLC16A2 POU3F2 TUBB4B CDKL4 BBOF1 CALCR PLA2G2C HAUS4 ANKRD53 FGG DNAI3 NOTO RPGR FAM3B ACTN2 CHRNG E2F2 FOXC2 CFAP44 GP1BA AK8 PRKCG MYOC FAM240A EXOC3L2 VIPR2 DDO NLRP5 SLITRK4 ANKRD34B KLHL35 RIMBP2 NXPH4 CCL11 TSGA10 FANCD2 SLC16A7 FST ZCWPW1 EPYC ESR2 ANTXRL TMEM45B TRNP1 SLC31A2 APOH UTS2 TCL1B IZUMO1 AMN ZBTB42 HNF1B HSF5 CLEC2L CABP7 ASGR2 SAMD5 NHLRC1 GLS2 TMEM266 MGST2 GNG13 SPIB TMPRSS15 NCAPG INSL3 UPK1B HS6ST2 BMP8A TMEM270 DOK5 CCDC39 SATB2 MYLK CXCL13 DRC1 GNAT2 RNF17 TFF2 CPE REN TRIB1 AIRE TBX5 LHFPL7 CFAP91 MACC1 CACNG4 DNAJB8 VWA3A SLC11A1 LMO1 CLCN4 SNX32 FERD3L COL24A1 TLX2 CERS3 STK33 NUP210 LCA5L POR PLN CHGB RHBG UBXN10 KLRD1 DNAI1 UNC93A NAA11 PDIA2 CFP RBM47 RDH12 SGCG NKD2 TRAM2 CFAP52 MYH14 GGT6 LRRC74B MATCAP2 HAND2 CST6 PHEX EMILIN3 TEX26 GP5 IRAG1 LDLRAD1 DMBX1 PVALB RBM11 ADGRG3 HBM ANKUB1 JAKMIP3 CP TGIF2 SLC13A2 SPP2 FETUB LMX1B NLRP11 CATIP PRSS54 SLC25A31 LRP8 FGB CNGA2 PGC MLF1 TNIP3 RNF183 TRPV3 FSHR GTF2A1L HASPIN AKAP5 ENPP3 FAM227A NLRP7 DYNLT5 MMP13 HOXA1 FOXN4 AHRR MSANTD1 SMIM10 APOA5 SLC6A5 CYB561 TNN SLC28A3 ETNK2 RET PRPSAP1 MGAT5B SHC4 SYTL3 ACOXL HOXB5 NOX3 ODAD3 RSPH14 CCDC13 CGNL1 UNC5A ITGB6 AVPR2 SPATA22 LPO PRKAG3 SLC44A5 ERICH6 GPAT2 GPC4 CRIP2 PKP1 KNDC1 POM121L2 MORN3 SOWAHB TTLL6 ALS2CL SMIM24 RASSF6 CCL17 MUC12 ALB IGFBP3 PROKR1 NTRK2 DNAAF2 EFHB HEPACAM BHLHA9 PHF7 DRC10 SSTR5 PRKG2 KCNQ5 REM2 ATP2C2 ANXA2R PALM2AKAP2 CIMAP1B ACBD7 KIF27 MCIDAS CITED1 RBM20 IRF4 SOHLH1 MYO1H SUSD4 NFATC1 FKBP5 QRICH2 FAM229B HHAT EGR3 PTGS2 PPP1R14D MYB CDH8 SPTA1 ZIC3 PLXNB3 APOA4 CD93 FRMPD3 ARHGAP8 WNT7B PRSS2 NAT10 PADI2 SCRN1 OVGP1 SDR42E2 ESAM SKOR1 BCAS4 RSPH1 AHSP TTC29 SPINT2 IQCH CFAP77 GIPR TMEM69 TLR8 MKRN2OS KCNH1 TP63 NEURL3 PERM1 FHL5 ICOS LDLR ANKFN1 DCDC2 GNAT1 OBSL1 MOBP ACP7 CCDC70 QPCT KCNMB1 FIG4 LDB3 TTC6 GAS2L2 DYNLRB2 CERK HABP2 NOSTRIN SYT14 TRDN TOPAZ1 FBXL8 PRIMA1 NKX2-4 TBR1 RAD51AP1 TMC5 CHST8 DNAH3 MAPT CCDC78 OPN4 CFAP92 APLNR TNNI3 IGFBP1 CNTF UPK2 SVOPL SPATA4 NR5A2 CDC50B TRPV1 C4BPA POLR1E BCHE BRINP2 TACSTD2 ASS1 NUPR2 COL17A1 MORN5 TRPC3 GALNT15 FZD9 RXFP1 DRAXIN CPM UPK3B NTS ESYT3 SLC25A48 SIAH3 RNF112 PTGES PLP1 BCAS1 ADAD2 TPPP ACSBG2 GPX6 CNNM1 FBXW9 PIWIL3 OSCP1 POF1B BHMT MALL DUSP9 CTSL CD9 TRAPPC3L UNC80 NHERF4 KHDC3L ELOVL6 NRXN2 LIPH APOD ADAMDEC1 ELF3 EYA2 CRYBB2 SELP HSPB8 DHH TMPRSS2 DGKK RLN3 AKAP8 POU4F1 RTL10 ESPL1 FRK PTGFRN TMEM132C F11R KRT15 TRIM71 STAC HPD PDE9A SCNN1B CRYBG2 C9 EOMES DIO2 GJD3 DNAJB13 ADPRHL1 ZBBX PFN3 KRT222 VRTN B3GAT1 WNT10B KCND1 AUNIP CDHR3 KLHL13 WNT6 CCL5 SMOC1 GLIS3 SHOX2 ARMCX5 RASL11A DLEC1 GYPA ANGPTL3 CFAP221 LRRC75B RBPJL PLEKHG7 TMEM212 CAPN14 RASL11B TACR1 VASH2 HHLA1 SPP1 NPC1L1 KCP CCDC136 APOC2 SNX31 MYL10 TNFRSF12A LCN15 PXYLP1 APOBEC4 LY6G6C NUGGC COBL ABCC4 FNDC9 COL9A1 WDR90 AFF2 IQSEC3 CEMIP SOX30 FZD10 ADAMTS1 ORM1 DMBT1 TDRD5 FBXO36 APCDD1L JSRP1 SACK1E PLPP4 IGSF5 SLC19A3 PLD6 VGLL1 FOXQ1 REXO2 MIS18A GSDMB ASZ1 CFAP43 MYH7 DAZL CRB1 F2 FN1 ENKUR HOXB3 ZIC4 KIF6 KRT8 MECOM JAKMIP1 CXCL14 TTBK2 PRRG4 MTFR2 RBM24 PDCL2 TEX15 RSPH4A SLC39A14 SLC16A9 PITRM1 GABRE KCNMB2 PNLIPRP2 SYNDIG1L TMEM160 ADGRA1 AMH C5AR2 SPATA33 GZMK SHBG NETO2 MALRD1 FOXE1 RDH5 ACTA2 DPYSL5 LMOD1 METTL27 PHACTR1 MFAP5 SKOR2 SPEF2 CCDC180 SPC24 SLC6A17 NSMAF PCK1 EVA1C SAXO2 ERICH6B DLX2 STAR TMED6 RIMS3 GLI1 IGSF11 NTM PLS1 VWA3B ADIG PIH1D2 ALOX15 DLX6 CLDN2 CXCR3 MAP3K15 CDH1 DNAH6 FGA TF ELF5 EBPL MMP1 MAB21L3 EPS8L3 CLDN14 LMNTD1 KIF19 TTLL10 CCL19 SMIM5 CEP126 RERGL TC2N ZNF541 HMX1 NEUROD6 PHF24 TEKT5 B4GAT1 NOXO1 CXCL2 GLRA2 FOXM1 COL28A1 TDRD6 KCNG2 NME5 EDN1 CCNA1 TM4SF18 LRGUK ANKRD35 CIBAR2 KCNMB4 ST8SIA4 TEX13B GPR20 MAEL EBF2 KBTBD13 SP6 SLC4A8 AQP2 MYOZ1 SIM1 EPS8L1 AURKA MMD2 ASB15 MYRIP STMND1 CELF6 PDE1C NRM PMEL DNAAF11 DAO TERB2 TOX3 RLBP1 NFIB TYR MMP28 TRPM1 KRT18 CA8 PLA2G4D PPP2R1B ZC2HC1B TBPL2 LZTS1 FXYD2 DTHD1 MYPN AGPAT2 MYO7A CALHM4 ACKR1 GGT5 PTTG1 HAVCR1 GPR39 DAW1 NLRP14 SLC35D4 ZIC2 GPRC5C PPP1R17 SAXO4 PATE1 DMGDH RIPPLY1 ROPN1 SLC38A8 FRMD5 CFAP119 PAX9 GRB14 CFAP73 MEOX1 RBMXL2 FAM135B MORN2 NECTIN1 CSRP1 GJD2 NECAB2 B3GNT3 GPLD1 BMP3 PKHD1 RBFOX3 GPR83 HPSE TEKT2 NRIP2 GRIK1 DDX43 GALNT9 NOBOX PKHD1L1 KLK4 CES1 CALML5 TRIM72 HOXA13 SLIT1 FILIP1 SLC36A1 RIBC2 RAB25 CDX1 PKP3 KLHL31 SLC7A10 GALNT16 DSC1 OXTR FOSB POU3F3 SMIM22 CFTR VWF GPC5 TMEM225 CFAP58 SPHK1 EHF SALL4 DEFB1 CTNNA2 SH2D7 JPT2 CACNA2D4 CARD14 CFC1B SERPINB5 RPRML COL6A6 SNCG SORBS2 OLFM3 TMEM52B GPR17 TUBAL3 ARMC3 IL15 MAMSTR AKR1C1 SPINK13 AARD TSPAN19 CLMN GLIPR1 GFAP NUTM1 DDX4 SFTPC SLC1A7 PSD CYP19A1 SNTN CATSPER3 COLEC11 TMEM278 TMEM176A RYR2 HOXB6 FMO3 DIPK1C DDC MYPOP ASB5 GREB1 MATN4 CLDN7 CRYBB1 LRRC23 AJAP1 GP2 BPI FIGLA MYBPC3 SLC60A1 HOXC4 WNK3 EAF2 TTC21A PLXDC1 FHOD3 SLC44A4 KLF5 AGRP BDNF SRD5A2 PSTPIP1 TEKT1 PDLIM3 MAS1 SOST LOXL4 COL19A1 TRMT9B KLHL14 RGS11 UGT3A2 FAM107B HOXA7 CFAP61 SYCN DNAH2 DACT2 LYPD3 HS3ST2 USH1G SRA1 MDH1B NEFH SLC34A2 MAGEB3 MAPK15 SLC8A3 STAB2 DRC7 CCND2 KSR2 FLT3 TMEM132E PDZD4 MEIKIN VWCE ALDH1A3 ECT2L B3GAT2 HNF4G SLC6A11 LRRTM4 NEURL1B DPY19L2 IL21R TLE6 CDHR4 ATP6V1B1 PPP1R14A FAM222A NKX2-3 RFX3 ORC1 FMN2 MYL9 FLACC1 NUP214 SFRP2 HCN2 EDN2 BTBD18 DYNLT4 ADGRE1 DKK1 COL22A1 FARSB SLPI DPP6 FBXO10 CFAP206 TMEM225B SVOP DUSP26 DPEP1 TLX3 GUCA1A DSC3 MCCD1 STOML3 CCDC187 SLC5A2 ASIC2 DMC1 NPR3 CLDND2 GC LAMC2 TUBB6 ENAM HRK SH2D3A DSG2 LHX8 PIWIL1 GRIN3B GSX2 ABO MAG PARVB CFAP184 ENPP7 DIXDC1 GABRG2 RIBC1 MYO18B PACRG OAS1 GALNT3 FER1L6 RHPN1 ALAS2 SLC14A2 LRRC2 DSCAM SDS SERPINE1 FAM180A ANKEF1 CHN2 CDH15 DNAH14 DNAAF1 MARVELD3 FIGNL1 PABPC1L PAPPA2 SDF2L1 SCD5 SLC34A1 SLC7A4 HOXC13 LRRC36 OPCML DRC11 ELAPOR1 NR4A3 DNAH9 KCNRG GABRR2 HECW1 TTC22 ACKR4 TBX18 SEC14L5 LRFN1 CLHC1 AIFM3 ATP2A1 ACTG2 CFAP70 PLCXD2 MELK KCNG1 MMP7 TAGLN MEP1A OCLN CBR1 ADIRF
Column: 40168_2022_1397_MOESM4_ESM.xlsx-Supp_Table_S3-2-Unnamed_71

Genes (126): ALOX5AP F10 FETUB CD7 CPAMD8 CD86 TFPI SECTM1 SERPING1 CR1 SERPINA5 C5AR1 DAPP1 VTN RASGEF1A FOS C1R CD36 C1QB OTOG VAV3 CXCL8 F9 SERPINA1 F5 MASP1 SMOC1 C4BPA CD22 IL1A ICOSLG ACP5 ICAM1 ITGAM NFATC1 LCN12 VEGFA PIGR FGA C6 WFDC2 C3 C8A FCGR1A AHSG CSF3 PRRG3 TGFB3 TGFBR3L C4A SNTG1 BLNK F13A1 SERPINB2 ADA PLAUR ATP6V1G3 FGG CTSK SBSPON F12 PZP IL2RA SHB BANK1 IL1B ITGA5 FGB PLG ARPP21 IFITM1 CSF1 C8B IL9R CIITA BTK WFIKKN2 GRIN2A MAB21L3 SERPINF2 CSF3R C3AR1 C1QA ALOX5 C1RL FGL1 TFR2 CD1D KLKB1 F2 ATP6V0A4 PLA2G4E CSF2RA C7 IL6 DNTT PLA2G4A IL10 CFH CCL3L1 NFKBIA SERPINC1 C8G CFI SDR42E2 FCER1G F3 CD38 SERPIND1 CPB2 CSF1R SHBG SLPI F2RL2 TNF KNG1 ITGB3 CFD INPP5D FNDC1 CLNK THBD TLR4 ATP6V1B1 CD80 LYN
Column: 40168_2022_1397_MOESM4_ESM.xlsx-Supp_Table_S3-8-Unnamed_15

Paper: PMC9762105 (part 2 of 2)
